Paper: PMC8228169
Source: Rummagene, which extracts columns of genes from supplementary tables. Genes are given as human symbols even where the study used another organism, and not in the table's order.

Column: life-11-00507.nxml--Family
Caption: in homozygous or compound heterozygous form. A total of 14 GAA genotypes were confirmed (**Table 1**)  Detected GAA genotypes in the study cohortF1F2F3F4F5F6F7F8F9F10F11F12F13F14F15F16F17F18F19
Genes (11): MAMLD1, F3, F8, F12, F5, F11, F2, ATP5PF, F7, F10, F9
